Paper: PMC7891393
Source: Rummagene, which extracts columns of genes from supplementary tables. Genes are given as human symbols even where the study used another organism, and not in the table's order.

Column: AJT-21-567-s001.docx-5-gene
Caption: schematically described in Figure 1, and clinical characteristics of patients are summarized in Table **S1**  Supplementary Material  Click here for additional data file
Genes (8): TET1, DNMT3B, TET3, DNMT3A, TET2, MBD4, MBD3, DNMT1
